Paper: PMC9822106 (part 58 of 178)
Source: Rummagene, which extracts columns of genes from supplementary tables. Genes are given as human symbols even where the study used another organism, and not in the table's order.

Column: pcbi.1010761.s009.xlsx-Epi_GEMs-V164
Genes (43): LILRA4, KPNA2, TPRG1, SERPINE2, STMN1, PTPRN2, IGFL2, KRT16, TNC, PCID2, MAL, MUC1, SERPING1, MCM5, FZD3, PPP4R3B, ING3, FBXO32, FXYD1, TLE4, PARP15, LMNA, VWA1, LCN2, PITX1, C12orf60, APOL2, BAG3, IL17A, GUCY1A1, S100A9, TMEM40, CLMB, DPYSL2, LAMC2, NLRP1, USP18, NTHL1, ZNF385A, CENPM, PRKAR2B, ATP1B1, VSIG4

Column: pcbi.1010761.s009.xlsx-Epi_GEMs-V165
Genes (41): ARMCX3, EPS8L1, CAV1, DAPP1, TNC, TACSTD2, RHOB, DHRS3, CYP24A1, IFRD1, STAM2, CDH23, ATP1B1, RPL3, IGFBP6, S1PR5, ENPP5, USP10, PITX1, CLU, HPS1, TMC5, CSF3R, TBCD, EPCIP, ZNF831, CEACAM6, HBB, DPYSL2, FST, SPRR1B, IER3, NDRG1, GBP5, FLVCR2, EHF, RNF39, KRT7, FCRLA, DUSP1, CDA

Column: pcbi.1010761.s009.xlsx-Epi_GEMs-V166
Genes (44): JUP, GBP5, KLRC4, LMTK3, MX1, IER5, MDK, LRP3, RNF103, VIPR2, GNAQ, WDR73, SFRP1, KIF5C, RPS29, SFN, NTS, HARBI1, HSP90AA1, TNFAIP6, TDO2, FXYD3, CLN3, TTN, F3, ST3GAL6, PHLDA1, EHMT1, MMP11, GGT5, SNAP47, PTN, HELLS, RTP4, CEP170, SENP6, LGR6, ITPRID2, MAP3K8, OSGEPL1, IGF2, XRN1, CNFN, S100A6

Column: pcbi.1010761.s009.xlsx-Epi_GEMs-V167
Genes (45): TCHP, CCDC91, SPINK6, SDR16C5, SERPINB7, CXCL16, ZSCAN16, ATP1B1, PIM2, FGFBP3, P4HA2, PLPP5, MALT1, PGF, IDO1, CYP27A1, LGALS3BP, BLVRB, TNKS2, RAB11FIP1, CALHM6, GRN, KRT14, RAP1GDS1, IRGQ, AKAP12, SQLE, CD24, APOBEC3H, PHACTR4, STK24, ZG16B, C1QC, CLEC4E, AXL, IFT38, MOAP1, IFIT5, SLPI, RIPOR2, SPOCK2, GOLGA4, LGALS7B, PPP2R2B, MTSS1

Column: pcbi.1010761.s009.xlsx-Epi_GEMs-V168
Genes (46): GRK3, BMAL1, TMEM170B, MED23, ABCA5, DHRS1, AQP3, LDB2, JAKMIP2, ATP1B1, RAB9A, RNF103, BACE2, BNIP3, RCSD1, H1-2, DIRAS3, ANKRD44, ANKRD28, ASRGL1, B3GNT5, DRAM1, RGS14, SBNO1, ACAT1, MTUS1, LPAR6, PRR7, TOB2, CYB5R1, TUBB4B, S100A11, SCEL, TIMP2, FBLN7, SIT1, MAFB, TXNIP, PSAP, PASK, RC3H2, BAG3, BTG1, RSAD2, NGLY1, ANKRD55

Column: pcbi.1010761.s009.xlsx-Epi_GEMs-V169
Genes (42): TGFA, UTF1, SPATA20, XCL1, TK1, CCL2, CAPG, TBC1D9, CEBPD, CTSS, CFH, SERPINB5, MT2A, CAV2, MT1M, CXCL10, PUM2, TNC, HOOK3, AMZ1, MOSPD2, HHEX, BTG1, CSRP2, KRT19, DEPP1, PRDX1, NRAS, KLF5, CXCL14, ITPRIPL1, IFITM3, CXCR6, IST1, TMEM106B, COCH, IER5, SYTL3, INTS8, PLAC8, PTN, RND3

Column: pcbi.1010761.s009.xlsx-Epi_GEMs-V170
Genes (47): HERC6, RPS27, COL7A1, COA6, CD59, SNCA, JDP2, PROB1, CLDN7, LYZ, HSPA1B, FST, SDC1, ZNF699, SNAPC1, MATN2, PELI3, PERP, STAG1, YY2, GMFB, IL36G, SLC14A1, ABHD5, GPANK1, FCRLB, UBR5, BDP1, CTSB, VEZF1, RPL7, RPL23A, GCHFR, RPS3, SMOX, RPS29, HES4, NFKBIA, CAPRIN2, CXCR6, PRKCQ, ACACB, TINAGL1, PDLIM3, PLPP5, MMP10, SERPINB3

Column: pcbi.1010761.s009.xlsx-Epi_GEMs-V171
Genes (43): NLRC3, BTG2, ZNF566, CTBP2, SP140, TCP11L2, CRABP2, EPCAM, HDDC3, CRYAB, MGST2, SPAG9, JUNB, IGFBP3, GSTP1, APOBEC3H, FRMD4B, MBOAT7, ZSCAN26, CCL7, PI3, IL9R, KCNK12, MT1X, SERPINB5, ETV7, F3, SYNGR1, FDCSP, TAGLN, FN1, NECTIN4, TUBA1B, AQP3, PUM1, MITF, TNC, MSMB, SUPT3H, SOX2, MRPL1, DNAAF2, LY96

Column: pcbi.1010761.s009.xlsx-Epi_GEMs-V172
Genes (40): NXPH4, MIS18BP1, CAV2, DDX3Y, TOX, GPR160, DENND10, RRAS2, SGMS2, ITPR2, ITGA2, CENPW, SAP25, NPL, CLDN4, TFDP2, KRT6A, BTG1, KRT5, IL9R, KCNJ8, KCNE3, CXCL16, AGR3, TOM1, GPX2, SRD5A3, TINAGL1, ENG, LUM, PKHD1L1, TLR5, PRKCB, LYPD3, CLCA4, SPHK1, NQO1, HASPIN, PRKACA, ADIRF

Column: pcbi.1010761.s009.xlsx-Epi_GEMs-V173
Genes (45): COL10A1, MYADM, ATF7IP2, TNFSF8, RPL7, FBXO44, ACER3, IFI6, PIGG, BHLHE40, IFITM1, LIMA1, CD59, ICAM1, S100A14, UBA1, PIK3R1, TET3, WIPF3, KLF5, CD74, DPEP2, PNPT1, ZFYVE28, COLGALT2, CD70, SFN, PALMD, ZBED2, POLR1F, SERPINH1, CLDN7, TSPAN5, SYT15, RMND5A, ANKRD37, RBL1, ADGRE2, JADE1, JAG1, YBX3, NPTN, C19orf33, SAMD9, PPP6R3

Column: pcbi.1010761.s009.xlsx-Epi_GEMs-V174
Genes (48): S100A16, TMEM33, DENND10, SLPI, JUN, ANTXR2, TSPAN32, ETV7, PFN2, MYC, GPRC5A, PLPP5, CEP135, KCNA3, SIRPB1, GPR65, BIRC5, BPGM, RAB13, IGFBP2, CD226, DUSP22, DOP1B, SETD5, SPINT2, LY9, RDH13, DUSP14, DUSP6, AP5B1, REL, DCN, CTSL, SQLE, LTF, ADCY4, NLRC3, UXS1, JAKMIP2, NRP1, LSR, GADD45G, TRPM2, IGFBP7, SMIM5, CCDC30, TRMT10C, KRT14

Column: pcbi.1010761.s009.xlsx-Epi_GEMs-V175
Genes (43): C12orf60, F2R, GLIPR2, SPOCK2, IFITM10, NTRK2, C2orf69, LRRK2, CHORDC1, SFT2D2, SMPDL3A, BCL2, KCNMA1, VNN2, NCBP3, FOXP3, SGTB, CXCL1, SMARCC2, ICAM1, ADAMTS2, S100A6, TGM2, MAPKAPK2, TOB1, VPREB3, CCL5, ZC3H12D, PLEKHA1, PDLIM1, HSPA1A, WARS1, SPRR2E, SLAMF1, GCNT4, CDKN2A, ABHD5, CLDN4, LGALS3, DEFB1, PRXL2A, APP, RIPK3

Column: pcbi.1010761.s009.xlsx-Epi_GEMs-V176
Genes (46): CCDC50, CAMK4, ZBED2, SMC1A, FMOD, HDAC9, PITPNC1, ETFBKMT, XCL2, DAPL1, DCAF15, COA6, IFI44, AGR2, RPA1, POU2AF1, MBD2, RPS3A, PHLDA2, AGO2, SPRR2F, BATF3, ID2, SYNE1, SERPINF1, DDIT4, OSTM1, RASGRP4, TGFA, USE1, GNG11, ETV7, ZNF606, OLFML3, POLR1F, AKTIP, TC2N, LSR, LGALS3, CKS2, MED13, CAPG, ZNF831, CXCL16, TIMP1, KIR2DL4

Column: pcbi.1010761.s009.xlsx-Epi_GEMs-V177
Genes (46): HSH2D, ATXN7L3B, EFHC1, GADD45A, DTX3, CKAP4, MT1E, LGALS7, GCLC, CLCA4, COL5A1, HFE, TMEM204, TMEM88, TMEM40, SDC1, PRDM1, CMC1, RRP12, REL, LSR, S100A11, SNAI2, HHEX, RLN2, CD52, FAM78A, CD81, RAMP2, IGFBP3, ZNF571, FANK1, B3GNT7, RUNX1, CALML3, CYBB, CLMN, HSP90AA1, FBLN1, IRF7, NPC2, BTG2, ZCCHC10, DKK3, SNAI1, TNFRSF25

Column: pcbi.1010761.s009.xlsx-Epi_GEMs-V178
Genes (47): NHERF2, DMKN, EXOSC6, TTL, EMP2, AFAP1L2, TM4SF1, MMP13, C1GALT1, DIRAS3, KRT13, NT5C3A, SERPINB3, BTG1, ACAA2, FGFBP1, SOD2, GPR65, PECR, CRADD, PDE4DIP, JUN, TPM1, RDH10, RTP4, KLK5, CDH5, KLF5, EGFL6, HOXB2, SF3B3, H1-0, SLK, SLCO3A1, CPT1A, LGALS1, THBS4, RBP1, STRBP, ASCL2, SEMA3C, NPEPPS, PDGFRA, GSTA1, TXNIP, CTLA4, ARHGEF40

Column: pcbi.1010761.s009.xlsx-Epi_GEMs-V179
Genes (43): RPS27, RHOV, APPL1, PRR5, SLC25A37, ZFYVE28, TUBA1C, SULT2B1, ERO1A, SERPINB5, SNED1, HECA, CYB561D1, CDKN2A, RMND5A, DHRS1, PTCD3, DNAJB4, S100A11, ARHGAP11B, TGM2, HES4, CPE, C1R, PPIF, NDRG1, S100A16, BICRAL, CLDN7, SPRR2G, CMC1, RFLNB, PDLIM4, TNNT1, SIT1, RNF144B, PTPN12, IL32, WWTR1, CPPED1, DSP, ASGR2, CD55

Column: pcbi.1010761.s009.xlsx-Epi_GEMs-V180
Genes (41): UBE2C, NDRG1, HMGB2, S100A13, CEACAM5, GOLGB1, GNLY, HES4, RIN2, COL17A1, PPP1R14B, HS3ST3B1, TYMS, CMC1, RDH10, KIR2DL4, CXCL1, GADD45G, CTSL, MCM7, RGS13, ATP1B1, CDKN2C, KRT8, ABHD17A, ELF3, GJB2, GNAQ, DISC1, ANKRD37, RPA1, BEX3, MEPCE, CLDN4, CBX7, S100A16, TFF3, PITPNM2, RFLNB, BEND7, S100A2

Column: pcbi.1010761.s009.xlsx-Epi_GEMs-V181
Genes (45): CCND1, RBP7, PID1, CDC42EP3, H1-2, TRAT1, RTKN2, C1QC, FOSB, KRT1, RBM14, NCOA1, IQCN, AGFG1, ULK3, DRC12, KRT18, LPL, FST, JMJD6, CAMK4, ADIRF, ZNF217, BHLHE40, METTL8, PDGFRB, NUP50, IL10, BEX3, CEMIP2, PDLIM1, DSP, DENND2D, GLE1, PDP1, C12orf75, SORL1, GALNT2, DENND6A, SBNO1, ITGA2, TCF7L2, CAV1, POC5, IL1B

Column: pcbi.1010761.s009.xlsx-Epi_GEMs-V182
Genes (43): SRPX, GOLPH3, PRDM1, GPR160, CDH23, RPA1, SPINT2, EGLN3, MSI2, VWA1, POU2F1, RNF141, RNF125, DUSP4, B4GALT1, PLXNB2, CEP350, ZFR, ZNF773, H2AC8, CLSTN1, SFRP4, ZNF624, TMF1, FABP5, NID1, PDLIM5, KDM4B, NPPC, FKBP11, ZNF148, TUBA1B, ZMYND8, CXCL1, RAD1, APOBEC3F, NFE2, PLEKHA1, MDK, TWIST2, CYP24A1, JAK3, PPP4R3B

Column: pcbi.1010761.s009.xlsx-Epi_GEMs-V183
Genes (46): RAP1GAP2, IGFL2, MYD88, EBI3, LBH, IFRD1, B4GALT1, LGALS1, DHX58, CALD1, IL13RA1, H2BC21, GADD45A, CTSB, TNFRSF13C, CEP57, F13A1, P2RY13, ARRDC3, USE1, ARL8B, ZBP1, S100A6, TUBB, MAST4, PPIC, TPSAB1, TCTN3, HMOX1, SDCBP2, TGFB3, MCM7, WHRN, MYO7A, GPNMB, SOX18, CITED2, FAM43A, LAIR2, AP2B1, RESF1, MCM3, BEX3, CXCL6, MZB1, FNDC3B

Column: pcbi.1010761.s009.xlsx-Epi_GEMs-V184
Genes (42): NOTCH3, NRP2, APOE, CENPV, MESP1, CLNK, GSK3B, LSR, SDC1, HEXIM1, GOLM2, KRT8, KREMEN2, GADD45A, IL6ST, NQO1, HES1, INAFM1, TMPRSS11E, AHNAK2, TRIM4, JDP2, SFR1, ANKHD1, SLC7A7, ISG20, KAT6A, TCEAL9, KLF5, MYEF2, CDCA7, RETREG3, MAD2L1, BICD1, CMTM2, ATP1B1, NCR3, UAP1, XBP1, CDKN2A, KRT19, AOPEP

Column: pcbi.1010761.s009.xlsx-Epi_GEMs-V185
Genes (48): PTMA, LPAR6, RNF141, ANXA3, CTSV, CRKL, SORD, PXYLP1, JAKMIP2, KLHL21, ACTA2, EML4, KRT8, KLRG1, EMCN, ZNF281, PTCRA, CALD1, KCNE3, IFI44L, FEZ1, LILRB3, HHEX, DYNLT2, RINL, DENND2D, ERO1A, GAS1, MSRB1, FLT4, ELF3, PMCH, SGK1, NCCRP1, LENG1, HSPA1A, SPRR1B, FOSL2, CKAP4, DDI2, OLFM2, CSRP2, SECTM1, GREM1, MMP7, SULT1B1, IGFBP4, SAMD9

Column: pcbi.1010761.s009.xlsx-Epi_GEMs-V186
Genes (43): FBXO48, TPRG1, AP5Z1, PATJ, TNFSF10, MCRIP2, PELI1, NTRK2, TOGARAM2, FUT8, LTA4H, GPR171, MYO6, IFIT3, ACSM3, VWF, AQP9, PRRC2B, CAVIN3, S100A4, ANXA3, KIF13A, SNX18, CPE, FILIP1L, FGFBP3, MAP3K8, COL3A1, TM4SF1, PGD, S100A6, USP9X, DDX39B, EPS8L1, TGFA, RPRD1A, S100A14, KREMEN2, DUSP6, FXYD3, STAP1, MRPL1, OSCAR

Column: pcbi.1010761.s009.xlsx-Epi_GEMs-V187
Genes (47): CX3CR1, SMARCA2, UBE2W, CD59, TBPL1, CUX1, MAFF, TMPRSS11B, SLC18A2, PCYT1A, GM2A, ZNF569, PRDM8, SERTAD2, SPTBN1, ARHGAP1, RNF157, IFI27, OBI1, BNIP3, CHI3L1, ADTRP, ALDOC, CCND1, AMIGO2, DIRAS3, CST1, USP6, SGK1, ARL4C, KCTD20, EGFL6, ALDH3B1, SYT5, SLC25A36, LBH, LY86, ANKS1B, REC8, RBM22, KLF4, ZC3H8, CALD1, SYNJ2BP, CCN1, S100A6, EIF5A2

Column: pcbi.1010761.s009.xlsx-Epi_GEMs-V188
Genes (46): UCN, PCNX2, ACP5, SLC16A3, CXADR, IFI27, LSR, LPAR6, KYNU, TRMT10C, PRSS23, KRT14, KLRC2, LEF1, BNIP3, APMAP, ABHD10, CTSB, SPINK6, COXFA4L3, ITM2C, NUPR1, CXCR6, BLNK, TMED5, SMOX, LENG1, ZNF540, CD300E, DUSP23, TNIP3, BEX3, BNIP3L, RASA3, GEMIN7, KDM6B, FXYD1, MPZL3, OAS3, SNX20, SETD5, PAK1, DUSP14, MYL1, RPL3, PFN2

Column: pcbi.1010761.s009.xlsx-Epi_GEMs-V189
Genes (45): PSMA6, RPS3, APOL1, NECTIN4, KDM6B, CA9, ZNF420, ORAI2, TTC38, KRT14, CD160, GSN, LAMP5, BCL6, ACSS1, ZSCAN16, PTHLH, ST8SIA1, BCL3, AQP3, CEP350, LCE3D, UGCG, EFNA5, GALNT1, FHL1, GPR171, CAMK2D, MAST4, NUAK1, IRS2, HERC5, USP35, IFITM1, IL7R, GLUL, CDKN2A, SNTB1, IGFBP2, CD81, CYB5R1, DAAM1, LIN7A, NUP98, DUSP16

Column: pcbi.1010761.s009.xlsx-Epi_GEMs-V190
Genes (43): SMAD3, COL8A1, ELL2, PLAC8, SPOCK2, BAG5, TMC5, OGFRL1, EPCAM, SORD, RGS14, CD40, ATP6V1A, GPRC5A, UBA1, BASP1, OVOL1, LBH, KCNE4, ACAT1, TUBA1C, PKIB, GABARAPL1, ASPN, LGALS3BP, H1-0, RASGEF1B, TWIST2, B4GALT5, PIK3C3, AKNA, STMN3, DAAM1, CFL2, SETD6, RNASE2, SRRT, TGM1, PTHLH, MSC, DPP8, VPS37B, CALD1

Column: pcbi.1010761.s009.xlsx-Epi_GEMs-V191
Genes (49): NT5C3A, GSN, NR3C1, ATP1B3, IFI27, FADS3, MYL1, KIF19, CCND2, CST1, PCBP3, SDC1, CLCA2, FABP5, BCL2, CIC, STC2, CD14, TGFBR3, REL, DMKN, ESR2, LMO7, HMGCS1, ANGPTL4, SRGN, PLAUR, SGPP1, C3orf38, NPEPPS, CD101, MATK, CRYAB, MPZL2, TPRG1, TRABD2A, ARHGAP11B, H2AC8, TRIB3, TMEM140, PBRM1, SETD4, IGFBP4, CD8A, EPS8L1, NOTCH3, TSPAN4, MYL9, ITM2C

Column: pcbi.1010761.s009.xlsx-Epi_GEMs-V192
Genes (45): ZNF770, CALML5, EMP1, TPPP3, HCK, OXR1, MAST4, MFAP4, PCDH17, IFITM1, GABARAPL1, HOPX, ELK3, RRAGD, LPCAT1, LMNB1, KLRG1, NR4A1, TRMT10C, ZNF773, WNT10A, SLCO2B1, THEMIS, ARIH1, TGM1, S100A7, APOL1, LGALS8, TPM1, ZSCAN12, ANKRD13A, KIAA1143, MED15, USP18, FUCA1, APP, HBEGF, GPX2, PLAC9, PACSIN1, CXCR3, KRT17, RBM26, GBP1, PRXL2A

Column: pcbi.1010761.s009.xlsx-Epi_GEMs-V193
Genes (47): HPS1, IRS2, KRT6C, AZGP1, KLF4, SSTR3, PCSK1N, P2RY10, NUFIP2, SMAGP, CTSB, TMEM244, ID4, MMP1, RPRD1B, TMEM33, CEBPA, PITX1, TCEAL9, MSR1, BASP1, AMTN, BROX, STAT2, SYNGR1, GIMAP5, AP4B1, PRRC2A, TC2N, CNN3, PROCA1, CLMB, ENPP2, ADAM15, CYSRT1, FOSB, MIDN, NSUN5, LY6K, NXPH4, GSTP1, ID1, KREMEN2, ITGA2, TPSAB1, TRIB1, HSPH1

Column: pcbi.1010761.s009.xlsx-Epi_GEMs-V194
Genes (45): TCN2, CTTN, CTSC, NBPF3, GARIN2, RGS2, ASF1A, SLC22A15, OLFML2B, TPM2, RHCG, RAB31, CCDC170, EME2, ERO1B, SLC71A2, RGS16, BNIP3, PDLIM4, SCAF4, CD81, XIAP, S100A8, SLC25A26, CCR7, TLE1, KIR3DL2, STX3, SUPT3H, CFH, KLHDC7B, NR2F2, KLF10, ID2, CCDC28A, TNFAIP3, S100A14, ALOX5AP, CTSD, CLDN7, NFIB, TSPAN13, LRRC26, ANKRD36, SAMD9L

Column: pcbi.1010761.s009.xlsx-Epi_GEMs-V195
Genes (44): AHI1, MLXIP, ATM, TMED5, DDHD2, MYLIP, CLIC5, DNAJB1, TGFBI, SPIDR, CYGB, CENPM, DAPP1, ID1, TNFRSF9, MYB, GLUL, ZNF703, SPRR2G, HBEGF, SPNS2, APOBEC3G, CCR5, CCAR2, PFKFB3, NMT2, DSC3, ADGRE2, TMEM176A, TUBB2A, MT2A, PPP3CB, ATOSB, PLIN2, SESN3, TPSAB1, PDP1, CXCL8, LCE3D, HEG1, RBM26, RORA, CISH, ZBED2

Column: pcbi.1010761.s009.xlsx-Epi_GEMs-V196
Genes (43): TSPAN4, FRMD4A, PPIC, NSUN5, SLC71A2, MARCKSL1, EMP2, ABAT, LIMA1, CDK11B, CXCL17, CPA5, EPCAM, TOP2A, SLC9B1, PHF3, H4C3, SOX4, GABARAPL1, IL6ST, ARRDC3, STK39, F3, LCOR, RGS14, MLLT6, CRABP1, ABCA4, SYNGR1, SORD, H1-0, GPM6B, PERP, EDN1, AHNAK2, ATF1, ALDH3A1, ARMC2, MUC16, TMEM40, PRXL2A, CD55, CHI3L2

Column: pcbi.1010761.s009.xlsx-Epi_GEMs-V197
Genes (44): RPL23A, CALML3, CDK1, CD52, CDK6, SDC4, ASF1A, SYTL2, PNPT1, ZGLP1, ZNF230, DDX3Y, FOLR3, TBPL1, HSP90AA1, ARSB, TMEM176B, XBP1, PDLIM5, RASD1, TMEM106B, CD5, SMIM22, PPP1R10, PASK, INHBA, ECHDC2, DHRS3, HEXIM1, PITX1, FXYD1, RHBDF2, BACH1, BFSP2, PRRX1, OAS1, WDR54, PPM1K, CKLF, FOSL2, COA6, CTTN, DUSP23, SETX

Column: pcbi.1010761.s009.xlsx-Epi_GEMs-V198
Genes (47): SH3BP2, ATP2B4, CD9, PADI2, SLPI, FRZB, HMGB2, RBM47, SOCS3, CTSV, CKB, PEX26, GOLGB1, PDCD1, UXS1, AHR, RPL7, RAB37, CRCT1, CHCHD6, NEXN, JUN, TACSTD2, LAIR1, AQP9, LTF, DLL4, RAB33A, PDZK1IP1, IGFBP2, ITGA2, AMDHD2, STRN3, PLPP3, TMEM200A, POM121C, CD163, NFIB, IL18R1, TDO2, CRYAB, LRRC15, CPE, COL3A1, RIT1, SFMBT2, PNMA5

Column: pcbi.1010761.s009.xlsx-Epi_GEMs-V199
Genes (43): PODXL, ACVRL1, HTRA1, IFIT3, KRT80, EGLN3, SPHK1, XPO1, MYL9, FOSL2, CXCL14, BEND7, ARID1A, NDRG2, ESM1, EML2, SMOC2, MKNK2, BAG3, TRIM25, MAP1A, ARHGAP26, RMND5A, SYNE2, ITGA2, FLOT2, TSPAN5, FTH1, NQO1, H2AZ1, HES4, ACTB, IREB2, ZFP30, ELF3, CRABP2, GPRIN3, SERPING1, STN1, S100A4, SBSN, CLDN10, MICU2

Column: pcbi.1010761.s009.xlsx-Epi_GEMs-V200
Genes (47): SEMA3C, PCSK5, USP18, BCAM, TAB2, CAVIN3, SDC4, IER2, FBXO32, CLSTN1, SYNE2, PHKG2, KRT19, TBPL1, ASF1A, SYT5, S1PR5, MMAA, EHMT1, TNFSF8, ZCCHC7, APH1B, JSRP1, CD24, FMOD, BLK, CXADR, LTB4R, H1-2, ZNRF2, SLPI, FAM3D, C1R, MKNK2, PDP1, MMP9, PRR7, ATP10D, KRT86, SP3, GMFB, PCOLCE2, KLF4, NAP1L5, AKAP5, TUBB, USP22

Column: pcbi.1010761.s009.xlsx-Epi_GEMs-V201
Genes (44): ANXA3, B3GNT5, PIK3CA, OAS1, SQLE, NIBAN3, RRAD, HSPA1B, PLBD1, LYPD3, SLC6A16, CPQ, SUGCT, CCND1, CNOT9, RAMP1, PLEK, RASGEF1B, GPR68, SERTAD3, CD300C, CCDC50, HSPA1L, YTHDF1, QSOX1, LYN, NNMT, CDK12, SMC1A, NHERF2, KRT5, GZMH, PRCP, MYOM2, SPINK5, PI4KB, POU3F1, HTRA1, HCAR3, CENPF, LAMP5, MT1X, IRF2BPL, ADGRF5

Column: pcbi.1010761.s009.xlsx-Epi_GEMs-V202
Genes (45): MYO6, MARCKS, KRT14, C5AR2, DHRS3, SLC35A3, VPS37B, AGL, EPS8L1, PCNA, AKAP5, MYH11, KLK10, GABARAPL1, GPNMB, KRT16, GOLGA4, SETD6, LIMA1, PLCG2, CPEB4, FSTL1, MPRIP, PCIF1, CEACAM6, HBB, ISG20, CHIT1, COX7A1, WFDC2, LAMB3, FRZB, CXCL2, TRIB1, TMEM209, CBX7, LYPD2, TNNC1, SELE, TXNIP, EMP2, ADAMTS4, MT2A, IKZF3, BLK

Column: pcbi.1010761.s009.xlsx-Epi_GEMs-V203
Genes (48): CCL23, FAM13C, CDC42EP3, LY6K, CYP27A1, IGFBP2, MCM7, TNFSF10, MFGE8, DUSP5, PHC2, ARL4C, NXPH4, SF3B3, PPWD1, ZFYVE26, GFI1, KPNA2, MTUS1, SPHK1, CFB, CD36, RPL23A, PREPL, YBX3, RDH10, SH2D2A, NIBAN3, TNFSF15, B3GNT5, COL5A1, ADAM28, GDF15, PTGIS, PROB1, KLHL21, P4HA2, SGK1, ABI3BP, AKNA, ZBTB32, CRCT1, EXOC1, MLLT11, TNFRSF21, ADAMDEC1, IFIT3, CALD1

Column: pcbi.1010761.s009.xlsx-Epi_GEMs-V204
Genes (45): LAMB3, RBM12, OGT, ACSS2, RAB31, TNFAIP3, NREP, PCSK5, PAX5, PABIR2, HK3, SNCG, BPGM, ESCO1, PLAC8, RAB9A, KRT6B, C1orf56, LYPLAL1, SULT1C4, ZNFX1, FSAF1, CCL4, ATP1B3, BCL2L14, CYB5D2, SOAT1, NEU1, ASAH1, STAT2, HBEGF, PMAIP1, SPARC, TSPAN7, EGR1, SPRR1B, INPP5F, EPCAM, TSC22D1, SOX9, MEFV, MYL1, CCDC14, ABCB1, INHBA

Column: pcbi.1010761.s009.xlsx-Epi_GEMs-V205
Genes (43): CMTM8, FXYD3, BAZ2B, CTBP1, HSPB8, CLDN1, STK38L, AZI2, SPINK5, ZFAND2A, TOB1, KLC1, NPDC1, TMEM156, SOX2, TDO2, MALL, CHCHD6, S100A16, SLC7A5, CTSS, RAD9A, S100A2, HAS2, SHC1, MID1IP1, IFIT1, DNAJB1, DUSP14, NAB1, CHML, DUSP23, ACRBP, CD8B, EDNRB, PLXNC1, KRT15, SOWAHD, IGFBP4, ZEB1, ATP1B1, PTN, KLHL25

Column: pcbi.1010761.s009.xlsx-Epi_GEMs-V206
Genes (50): PRR4, LYG2, JMJD6, RASA2, ARMCX3, SPATA6, ARL4A, KRT6A, PTTG1, IL36G, CDKN3, ANKRD36, DUOX1, HILPDA, IFI44, CNR2, PGF, DRC2, RCBTB2, COXFA4L3, TBXAS1, KRT4, DENND10, TFRC, KLHL21, GNAQ, BLVRB, PIM2, CHRNA1, EML2, SVIL, MAGT1, MZB1, TCF7L2, PTN, HTRA1, ITGA2, SCG5, REM2, ZNF350, KRT78, EPB41L3, TUBB, PPP1R35, PIP, RAB11FIP1, BNIP3L, LMNA, CCP110, GRK5

Column: pcbi.1010761.s009.xlsx-Epi_GEMs-V207
Genes (43): CLDN3, LYPLAL1, RDH10, ATF7IP, SLC7A5, GPR171, APP, CHORDC1, PAGE2, DCN, PPIC, RAB20, RLN1, AMIGO2, TESPA1, PHLDA2, FBXO44, QSOX1, RNF168, HYAL2, ASCL2, FLT4, KLF8, DDIT4, YBEY, CD248, NCOA4, KPNA2, RTP4, SCN1B, KCTD12, PARP12, PCYT1A, C1S, MDM2, CCN1, IGFBP3, PERP, CMTM8, NEK7, CARMIL2, STRBP, LYAR

Column: pcbi.1010761.s009.xlsx-Epi_GEMs-V208
Genes (46): ARL4A, ZNF41, SUN1, ATP2B1, TNRC6A, H4C3, ID2, ITFG1, VAMP4, CRIP2, VMO1, RPL3, DNAAF1, CRTAM, GCA, SNAI3, CXCL9, SHISAL2A, AKR1B10, HPS1, S100A4, IL6, APOE, TGFBRAP1, ANXA1, FNDC3B, BCL6, SNCA, GM2A, PNP, CXCL8, ST3GAL1, CFL2, CTSB, DNAJB1, HACD1, TSGA10, CDK6, ZNF683, CLCN5, PDLIM4, ZBED5, ASS1, CD200, GOLGA4, PTGS1

Column: pcbi.1010761.s009.xlsx-Epi_GEMs-V209
Genes (45): TGFBI, RNF39, SGSM1, ATP6V1B2, FMNL3, KLK8, UVRAG, RBM47, FTL, CCDC88B, ADGRF1, SEMA3A, PDCD1, MYLIP, SPINT1, DHX40, LRBA, SPNS3, VIM, DOK3, CLDN1, RPS3A, BCKDHA, KRABD2, CDKN1A, SNX9, RPL3, TUBB6, ASPSCR1, EFNA1, ACOX1, SYS1, GALNT1, LIN7A, JUN, ATP2B1, MMP19, DIPK2A, SDR16C5, SIRPG, IFT38, CLDN10, PIK3R1, MX1, PPIC

Column: pcbi.1010761.s009.xlsx-Epi_GEMs-V210
Genes (47): APAF1, NBL1, TNNT1, SUGP2, PKIB, MEF2C, TMPRSS11B, DRC2, TPRG1, CNKSR3, STATH, CRIM1, C11orf96, KIR2DL4, GPR183, TASOR2, SARDH, KRT5, PCYT1A, LILRA1, PCYT2, THAP7, RRAS2, PBRM1, KLF7, TTC9, ZNF773, LSR, KLK8, SOD3, HES1, H4C3, GAS7, PKIG, ZNF808, PPP1R14B, DCP1A, SMC1A, PPFIBP1, SSBP3, PDPN, MGST2, FSCN1, COL12A1, TMEM154, PGD, YBX3

Column: pcbi.1010761.s009.xlsx-Epi_GEMs-V211
Genes (45): SOCS2, PER1, MGLL, IL9R, ANKRD22, S100A2, FOLR2, UBE2S, SPRTN, FBXL4, MRNIP, CCL13, EDNRB, LMNA, RPL23A, PIKFYVE, FCGR2A, DDIT4, GADD45A, KCNK6, KRT4, KCNJ2, FYRD1, TM4SF1, LRG1, TNFAIP2, OPN3, LTB4R, SLC25A37, MSMB, PPP4R3B, BATF3, PARP12, BCL2A1, MAN2A1, ADHFE1, P4HA1, MMP10, PLCB1, MALL, KLF12, PLPP3, PRKAR2B, OAS3, CLNK

Column: pcbi.1010761.s009.xlsx-Epi_GEMs-V212
Genes (44): NEU3, ORC4, RCAN2, LRP1, HS3ST1, AKAP8L, CUX1, VPS13C, SAMD3, KRT18, DENND10, LAMB3, CALML3, EMP1, DSG3, VIPR2, NCOA4, UFL1, FBLN5, JUP, NPPC, CCDC136, SDC1, ISG15, GNG11, ITGB8, RIF1, B3GNT5, PPIF, NECTIN4, AGO1, WARS1, BCO2, PLAT, TPM2, OAS3, LEF1, MED26, LYST, HSPA1B, H4C16, ZBTB43, GALNT7, LRIF1

Column: pcbi.1010761.s009.xlsx-Epi_GEMs-V213
Genes (45): TMEM255B, SPIB, PI3, GBP1, ZNF516, POLR2A, AGR3, NCCRP1, CKB, GSN, PITX1, ZFP82, EGR2, SCO2, IER5, PF4, NCOA2, ITM2C, PTPN12, H2AC25, CTSD, ZNF683, TPPP3, ZNF830, CEBPD, GPR82, SOX4, ARL4C, ARRDC4, PPM1A, SMCO4, HILPDA, RASD1, SPINK5, MKNK2, FCHO1, PHLDA1, RBM14, XCL1, NABP1, GCNT4, TTPAL, TM4SF1, LRG1, SFRP1

Column: pcbi.1010761.s009.xlsx-Epi_GEMs-V214
Genes (43): RPS6KA4, ADAM15, TNFRSF11B, ITGAE, MYLIP, NUDT17, SDC1, RBP1, CTTN, SMG7, MCM5, TGFA, SVIL, SAMD9L, GADD45B, CCL19, CENPW, FBXO11, LGR6, MCTP1, NR1D2, ZFYVE28, H2BC21, SERPINB5, MPEG1, SAA2, GNA15, MPP1, ZNF829, FKBP4, NT5C2, ISG20, SETD2, PYGL, OVOL1, MT2A, CEBPD, SMOC2, TTC9, TM4SF1, RHOQ, CCDC97, ERN1

Column: pcbi.1010761.s009.xlsx-Epi_GEMs-V215
Genes (48): NUPR1, RPL3, SPRR2G, TFRC, KRT8, S100A14, NPTN, FBXL5, SCPEP1, EFNA1, KANSL2, BCL11A, SERP2, PSMA6, AQP3, ARAP1, KCNQ1, CDKN2A, PCLAF, TRIB1, PPP4R3B, DAPK1, UBE2W, IFRD1, BTG1, NQO1, KLK6, SMPD1, ZNF439, GMEB1, PRSS22, FRYL, FRMD8, NAIP, H2BC11, GOLGA8A, ITM2C, ACTB, CD38, IGF2, DMAC2L, FRY, HSPA2, MMP13, LCE3D, HCK, BEX2, CES2

Column: pcbi.1010761.s009.xlsx-Epi_GEMs-V216
Genes (45): BLVRB, H4C3, DLEU7, MICU2, FNDC3B, H2BC5, AREG, GPCPD1, SERP2, PLAUR, MXRA5, B4GALT1, PLOD2, HMGB2, PPP1R14B, DIPK2A, PSCA, CCL21, CDK11B, BAG3, PITX1, SLC6A6, KRT8, HSPA2, MAFB, TMEM154, HACE1, HIP1, KLK5, AKAP17A, CFL2, USP18, PCID2, SPAG9, IL32, AGR2, TWIST2, IL3RA, LGALS3, IVNS1ABP, C6orf132, TSPAN4, CD70, BIRC3, CBX7

Column: pcbi.1010761.s009.xlsx-Epi_GEMs-V217
Genes (46): RNF122, CCL17, THBD, TMEM176B, ANXA1, SFT2D2, SLC39A10, TCEAL9, ASAH1, SNCA, ITGAX, MYO6, CXCL11, PPP2R2B, EPB42, SMPDL3A, ASPM, SDR16C5, BEX4, RUNX1, ENDOV, PFN2, APOL1, ETS2, AOPEP, RIGI, SLC71A2, PMEPA1, PILRB, SLC2A4RG, LILRA2, ADNP, SCPEP1, C16orf54, LY96, PLTP, EFNA1, MDK, TCOF1, CD40, SERPINE2, WDR44, SYNM, SYNE2, EGLN1, MALL

Column: pcbi.1010761.s009.xlsx-Epi_GEMs-V218
Genes (47): NPW, TXNRD1, COA6, GPNMB, CACUL1, ID1, SOX2, UBA1, PRSS57, PLCL2, MATN3, ARHGEF11, VCAM1, PLAU, CAV2, STN1, PLAC8, MARCKS, COXFA4L2, SEL1L, ITIH5, JUN, CPD, THAP7, CD59, CCND1, TNNT1, STX12, MAL2, C1QA, NXPH4, CAPG, ID3, RBP7, SLC46A3, TOB1, NFKB1, HPGD, GDF15, COL6A1, PGM2L1, WDFY1, COL6A2, PMP22, LILRA6, TPRN, NPDC1

Column: pcbi.1010761.s009.xlsx-Epi_GEMs-V219
Genes (45): MX1, SEMA3C, TMPRSS11A, SYMPK, SH3BP2, USP11, RPS27, ZNF721, ARK2N, ABHD3, CEBPB, LSR, WWP2, MT1X, SPATA33, JAG1, MLC1, RPS29, IGFBP3, EPHA2, REC8, MATK, RBM10, CLEC10A, SPRR2E, KRT15, ECE1, OGFRL1, NOL10, DDX60, RIT1, TIPARP, RHOB, IER2, GOLGA4, FABP4, NDST2, NRGN, CNFN, ANXA1, MROH8, H1-0, ECM1, IFITM1, NR4A2

Column: pcbi.1010761.s009.xlsx-Epi_GEMs-V220
Genes (45): HGS, OAS2, FOSL2, ZAP70, ADCY4, PDE12, MMP3, ITPRIPL1, TYMP, SLC36A1, MAP3K7, EFNA1, PDLIM5, ZNF397, ADGRF1, ISG20, ZNF577, EIF5A2, LGALS3, DNAJC5, RTP4, COL18A1, ZNF799, EBF1, C19orf33, CEP135, ITGB4, MFAP2, FBXL3, DMXL2, PLTP, MLLT6, TIMP1, DCUN1D1, ZCCHC18, RIGI, ADA2, CA5B, IRAK3, MASP1, LRG1, PMEPA1, RBM22, ID1, TUBB

Column: pcbi.1010761.s009.xlsx-Epi_GEMs-V221
Genes (48): UBR5, RBP1, GMFB, FOS, TFRC, NAMPT, STAMBPL1, COXFA4L2, BNIP3L, CXCL16, BRWD3, GTF2H2C, METTL8, DLG1, CXorf38, TUBB4B, MESP1, PTTG1, SFN, HDIP1, KCNE1, NOTCH1, HSP90AA1, CHST13, LETM2, LYPD2, ZCCHC8, PCED1B, EPAS1, LMO2, PLEKHG3, PDZD4, LSR, MS4A7, CFAP20, CXCL11, STAT4, NR4A1, NLRC4, RAB37, ACER3, N4BP3, MDK, NPDC1, RNFT1, RMND5A, POSTN, TOPORS

Column: pcbi.1010761.s009.xlsx-Epi_GEMs-V222
Genes (42): GPRC5A, CENPV, DSP, GPNMB, DAPP1, SOX9, ABCA1, CNFN, ACSM3, EML4, CDK6, CEBPB, DCAF5, TMEM41B, MAP1LC3B2, NPIPB4, CDH13, ARRDC3, LY6K, SDR16C5, GLMN, SCGB3A1, ERO1A, CLOCK, CXCR3, MMP1, PLK2, PDLIM1, NEDD9, ZNF430, CCL5, SERPINB2, RPS29, BANK1, CNR2, RBM22, ST3GAL1, ADGRE1, ACTB, SAMD1, ZBED6, UGDH

Column: pcbi.1010761.s009.xlsx-Epi_GEMs-V223
Genes (45): SGK1, FTH1, LSR, NRGN, ATF5, TSPAN5, HERC4, RDH10, PPP1R10, ADAP2, ARIH2, ZFAND4, XPA, FHL1, SYNJ2BP, ZMAT3, RANGRF, SLC2A4RG, UQCC5, ETS2, CTSD, CLEC2D, SCPEP1, VPREB3, LRG1, KCNE4, C15orf40, ZC3H7A, TIMP1, TMPRSS11E, DHRS1, TF, HK3, CCND1, DUSP1, MICAL2, TLR6, PRRC2B, ITGA6, GEMIN7, TOX2, CEACAM1, IRAK3, LYPD3, ZBP1

Column: pcbi.1010761.s009.xlsx-Epi_GEMs-V224
Genes (43): CEP135, S100A9, SMARCA2, SULT1B1, PITX1, NFIB, ANKRD37, GRHL1, NBN, HUS1B, MYL9, TINAGL1, KRT6A, MYLK, APP, TM7SF2, ISLR, BCO2, TCIM, ABHD3, DMKN, FAP, PCBP3, SLC2A4RG, APOC1, PAX5, NF1, THBS2, TMEM158, JMY, ANKRD36, PTPN22, CAVIN1, ACCS, KCNE1, HDIP1, IFIT3, OCEL1, PLEKHF2, SCEL, USP10, FEM1B, H4C3

Column: pcbi.1010761.s009.xlsx-Epi_GEMs-V225
Genes (46): ARID1B, ITGAE, FAM91A1, SPRR2E, CMTM8, SERPINB4, HTT, NBPF10, CCL5, CDKN2A, RNF19B, SOX4, FAABTP, RIT1, IFT38, THBS1, TRMT10C, EHMT1, GASK1B, INPP5F, LAX1, ERO1A, KYNU, RPS3, CAMK2G, ESF1, TIPE1, CDKN3, ESR2, IKZF3, UXS1, CAPG, MYBL2, TMPRSS11D, AOPEP, CLU, KRT17, KLK5, RASD1, HSPA1B, KRT15, SCEL, DUSP2, RNF146, EFEMP1, ELN

Column: pcbi.1010761.s009.xlsx-Epi_GEMs-V226
Genes (42): TNFRSF17, HASPIN, MYB, TFRC, FBXO9, FXYD3, RAMP3, CLMB, BFSP2, SLC27A2, CXADR, RAB11FIP1, HES1, CAVIN3, NPW, NPAT, SCO2, IFIT3, TTC32, MSC, PITX1, UBE2W, MKNK2, NAP1L3, RBP7, MLC1, ERRFI1, YPEL1, IVNS1ABP, MAL2, DSE, KCNK12, TBXAS1, WASHC4, EDN2, MAGT1, AIF1, WDR76, CRIM1, PLXNB2, WWP1, DEFB4A

Column: pcbi.1010761.s009.xlsx-Epi_GEMs-V227
Genes (45): FTL, LMTK1, CAPG, PMAIP1, FSCN1, IL2, NCOA7, TCEAL9, INSR, TLE1, CTLA4, IGSF22, HTT, EMB, B4GALT1, MAN1A1, PDK1, FRMD4A, IER5, HGSNAT, PPP1R14B, STAP1, PDLIM5, ENHO, FBP1, NDRG1, ALDH1A3, USF3, NTRK2, CTSV, SPMIP8, CLDN7, BTG1, MPZL2, PLAC8, MAL, CHN1, NCDN, SERPINB7, COL17A1, HMGCS1, P2RY8, ZNF644, AKR1C2, ABHD17A

Column: pcbi.1010761.s009.xlsx-Epi_GEMs-V228
Genes (46): AP1M1, SMOX, RAB21, KRT5, KLHL6, DCLRE1C, CTTN, GOLGA4, SOX4, CAVIN2, ITPRID2, CXCL2, CD14, JADE2, KRABD5, ACTB, CCL2, ARL8B, FABP5, KLF5, CD74, MKNK2, PRRX1, MT1M, DNAJC10, SUGCT, CALML3, DDIT3, PTGS2, FGF7, ZNF75D, PFN2, C1orf56, CCL8, ITGA6, SPOP, SESN3, AGTPBP1, DUSP16, HELLS, BICC1, PPM1A, SOX2, PDGFRB, SMAD5, IL2RA

Column: pcbi.1010761.s009.xlsx-Epi_GEMs-V229
Genes (45): KCTD12, BAG5, CHI3L1, WNT10A, CEP250, CA5B, IRS2, PRXL2A, PABIR2, SRGAP2B, CXCL10, AHI1, CLIC5, TSPAN7, APP, CDKN3, AQP3, H2AC6, TCEAL9, MRGPRF, MYC, DDX60, TFRC, ABAT, PMEPA1, RIF1, ACTC1, IER3, SCEL, FHL1, TOM1, RASSF7, TNFRSF13C, HVCN1, NRDE2, LTB4R, H2BC5, PTGER2, STMN1, DEPP1, ASS1, OLFML2B, ATP13A3, TRIQK, NECTIN2

Column: pcbi.1010761.s009.xlsx-Epi_GEMs-V230
Genes (44): MYOM2, RRP12, TOX2, CD24, NSF, HUWE1, ALDH2, RALGPS2, SERPINB7, PCDH9, SYTL2, CHCHD6, CD9, AKAP8L, BBIP1, ZNF524, HSP90AA1, NPDC1, P2RX5, DUSP23, PKN2, NSG1, ALDOC, DCP1A, SPINT2, GSN, ANKFY1, HELLS, ACP3, RNF6, CPA5, QSOX1, PRPF18, ARIH1, TSPAN13, EPHB6, DSC3, RNF125, USF1, VEGFA, C1orf54, REV3L, CDH13, FBXO9

Column: pcbi.1010761.s009.xlsx-Epi_GEMs-V231
Genes (42): CDKN2C, MIDN, GRIPAP1, ZFAND2A, DUSP14, CDK11B, DHRS1, LIMA1, SPINT1, CCDC14, ALOX5AP, CHERP, PCLAF, CXCL16, PIGA, ERMAP, P2RY13, RAB9A, PNMA5, CD22, TYMP, GTPBP2, TASOR2, SYNGR1, RPL23A, PTGES, TIGD7, WDFY1, RAPGEF3, CD300LF, H2AC25, KLHL12, RRAS2, STAMBPL1, STX3, S1PR3, CBFA2T2, NFKBIA, STAU2, FHL1, XRN1, BCL3

Column: pcbi.1010761.s009.xlsx-Epi_GEMs-V232
Genes (47): HOOK3, RNASEK, BCAM, TSC1, LRRC58, GJA1, KIN, TNFRSF18, CADM1, BANK1, MNT, PSAP, JARID2, TDO2, MAL2, FRMD4A, CEP290, KRT6A, ZNF792, ETV1, ATXN3, ARMCX3, ISG20, DNMT3A, CLDN3, IP6K1, ITGA2, EGFL7, C19orf33, HILPDA, FXYD6, CHRNA1, BTG1, SFN, GCHFR, BNIP3, HERC5, RPA1, CD14, CNKSR3, XPO1, ASAH1, ASPHD2, TUBA1C, LPCAT4, SORBS2, ZNF564

Column: pcbi.1010761.s009.xlsx-Epi_GEMs-V233
Genes (47): POLG2, CCNA2, BAG5, FOSL2, SH2D2A, TXNRD1, RPS3A, IRAK1, HES1, LRRC26, CSTA, SOX4, SNCG, TMC5, SDR16C5, CREM, RPL23A, MXD1, CCL11, CD55, EHMT1, DRAM1, OPRM1, XPO1, TUBB4B, COL12A1, FAP, PRR14, MYLK, CR2, MMP14, TIMP1, DSP, MT1X, PYGL, KRT6A, STXBP2, SMPD3, ARHGEF3, TRIQK, MROH1, ASXL1, KCNE1, IRGQ, OXR1, RAF1, NEU1

Column: pcbi.1010761.s009.xlsx-Epi_GEMs-V234
Genes (46): COA6, SLC25A35, FBXO38, TTC39B, FGD4, ALDH3A1, PRRC2A, TNFSF8, NCR3, CRABP2, CTSB, ATXN2, CYP24A1, ASAH1, GCA, TXNRD1, SMIM5, TMEM176B, DST, INSR, SULF1, C1orf56, ZBTB44, LAMB3, HBB, EMP2, B4GALT1, TMEM144, HCAR3, TXN, CNN3, ZNF517, TMX3, TTC12, NT5C3A, SLC2A1, XPO1, NRP2, LENG1, GDF10, CYP1B1, DRAM1, LGALS3BP, GPR155, SBK1, MARCKS

Column: pcbi.1010761.s009.xlsx-Epi_GEMs-V235
Genes (45): CCND1, CD24, TP53I11, DENND6B, ENG, RGS18, MYO1F, TINAGL1, HEXIM1, PNP, RGS14, NBL1, DUSP14, VPS13C, HAGHL, RHOBTB3, SPINK6, CXCL17, SYNE2, CCL5, MRI1, FAS, TREM2, TGFB3, PAK1, MXRA8, CKS2, PYGL, SHISA2, ADGRF1, PCED1A, PYROXD1, IFIT1, CDKN2A, RRAD, PLIN2, LTA4H, SC5D, CTSB, IER3, TMEM140, RAD1, KLF4, ZNRF1, ZNF644

Column: pcbi.1010761.s009.xlsx-Epi_GEMs-V236
Genes (45): TSC22D1, ARHGEF6, FIBIN, PLXNB2, FCRLA, PDZD4, GTF2B, ZCCHC8, EFEMP1, TLR8, CTSC, NEK7, ETV1, BEX2, ZNF891, CARS2, CSTA, MYO6, RNF103, AP1G2, FGF4, PRRC2A, C1orf21, VNN1, ARID3A, DEFB1, TAOK1, CCL3L3, IL6, CAVIN1, COL4A1, CALD1, ETV7, SNAPC1, CREB3L2, XBP1, CLSTN1, HSPB8, PPP1R15B, TGM2, PLEKHA1, MALT1, TMT1A, TSPAN1, RPS3A

Column: pcbi.1010761.s009.xlsx-Epi_GEMs-V237
Genes (49): CLIC3, FGF4, PLXNB2, SH3TC1, APOC1, UBXN7, BLM, DHRS3, TSPAN7, RPL7, PMS1, SENP6, ZCCHC24, BDP1, IER2, FCHO1, TSC22D1, ATP1B3, ZC3H12A, CCL20, PODXL, NBPF15, FAM53C, SF3A1, HSPA1A, TNKS2, RGS14, TUT7, CTSO, RCAN2, BIRC3, CLCA2, ITGB4, NKD2, MRPL1, NSG1, JUNB, S100A12, CHN1, CD22, KLF10, LMNB1, SLC30A7, ABCB7, PSAP, BTG1, CRIP2, GCHFR, TRMT10C

Column: pcbi.1010761.s009.xlsx-Epi_GEMs-V238
Genes (47): CXCR2, STXBP2, TMT1A, P4HA2, PTTG1, ASNS, INPPL1, IGFBP7, ACOT7, ZNF540, WFDC1, HBA2, AMY2B, LPGAT1, CXADR, NECTIN2, SLK, ANGPTL4, HELZ, SLC4A8, RETREG1, APMAP, LGALS1, EFNA1, SNAPC1, CITED2, ARMCX5, EMP2, NBR1, ABHD17A, CD177, STK24, PITX1, CEBPD, FRMD4B, KLF4, CYB5R1, DMAC2L, DAPP1, RGS4, FCER1G, SUSD1, BACE2, CNKSR3, TMEM164, RAMP1, BPGM

Column: pcbi.1010761.s009.xlsx-Epi_GEMs-V239
Genes (43): KRT7, TSC22D1, B4GALT1, DEGS2, TIMP1, DIP2B, CUTC, STK38L, ADAM17, HOXB3, RRM2B, SEZ6, CHCHD6, MDK, TXNIP, GPD2, IL36RN, MCM3AP, RNF6, TUBB, UBASH3A, COQ7, ZFP30, COXFA4L2, LGALS7, ITGB8, USP9X, DKK1, ACTC1, LRRC25, PLK2, DYNC1LI2, CXCL16, KRT6B, CCDC152, H1-0, KRT75, NFAM1, CFAP20, ALDOC, IFITM1, BPIFB1, ZNF677
